Gene lists read by software from the paper's tables and supplementary files (Rummagene). Names were converted to human gene symbols, whatever the organism studied; row order is not kept.

Genes (52): KIRREL3 THRAP3 NUP98 KAT6A ZNF862 SGO2 ABCB5 AP4E1 RNF213 AHNAK NIPBL NAIP SORT1 COL4A3 CEBPZ FAT4 DSP FREM2 VPS13C PRKDC GPRASP1 PTK7 MAN2B2 PCLO ITPR2 USH2A RERE MAST2 RNF40 AGL KIF24 PIKFYVE MDN1 EIF3B ARFGEF1 KMT2D APC SMCHD1 MAGED4 GOLGB1 CPAP EVPL UNC80 SYDE2 UBR4 WDFY4 SYNPO2 KIF13B NOS1 PLA2G4F MKI67 LOXL2
Column: fnut-07-00150.nxml--Gene_symbol
Caption: lowest abundant proteins identified with high confidence levels and significant scores are shown in **Table 1**  Top 60 low abundant proteins identified in whey proteome with respective database information, molecular function, cellular component, biological process, Prosite, Pfam, InterPro, SMART, and SUPFAMAHNAKMKI67PCLOKIF13BAPCSGOL2DSPKIF24M91_21125MAN2B2M91_18003M91_17430GOLGB1PIKFYVEMDN1NIPBLM91_05527NOS1EVPLVPS13CARFGEF1ABCB5UBR4RNF40CENPJTHRAP3ITPR2SMCHD1AGLEIF3BUNC80KMT2DPTK7NUP98SYNPO2MAGED4PRKDCRERELOXL2GPRASP1SYDE2KIRREL3PLA2G4FFAT4COL4A3KAT6ASORT1M91_00882WDFY4M91_19629RNF213ZNF862AP4E1SSPONAIPFREM2MAST2USH2ACEBPZ

Paper: PMC7533583
